Paper: PMC8485697
Source: Rummagene, which extracts columns of genes from supplementary tables. Genes are given as human symbols even where the study used another organism, and not in the table's order.

Column: v1.xml-Extended_Data_Table_1-Symbol
Genes (43): ANP32A ANP32B ANP32E ARID4B ARMH4 ATAD2 BAZ2B BPTF CASZ1 CCER1 CENPB CFAP65 CLSPN DAXX DCAF1 DCAF8L2 EIF5B ERICH6 FAM9A HUWE1 KAT6B MTERF4 MYT1 MYT1L NRDC NUCLEOLIN PELP1 PPM1G PTMS RANGAP1 RYR1 SET SETSIP SLC24A1 TRIM26 TTBK1 UBTF VIRMA YTHDC1 ZBTB47 ZBTB7C ZEB1 ZFHX3
